Paper: PMC6642201
Source: Rummagene, which extracts columns of genes from supplementary tables. Genes are given as human symbols even where the study used another organism, and not in the table's order.

Column: 41598_2019_46167_MOESM1_ESM.docx-0-Gene
Caption: reactivity, MSI, CIMP, and KRAS mutations, were not associated with clinicopathological features (Suppl. Table **S3**)  Supplementary Figures and Tables
Genes (7): CDKN2A APBA1 GNAS MGMT MLH1 RUNX3 CDH1
